Gene lists read by software from the paper's tables and supplementary files (Rummagene). Names were converted to human gene symbols, whatever the organism studied; row order is not kept.

Genes (765): RASGRP1, FGF18, ADPRHL1, CCDC190, GRIP1, KRT80, ZNF490, MVP, TRPV2, IFIT3, PPP3CA, SIRPB1, BACH1, CPS1, SUN3, S100A2, KIF17, APOL6, SMNDC1, NEMP2, BACE1, PTPRE, HRH1, FLNB, FRMD5, HYDIN, PLLP, PCDHAC2, GFPT2, NOXA1, ZNF331, CDYL2, MC1R, CSPG4, COX6B2, PCDH18, ZNF704, MLLT11, SEL1L3, MR1, NPAS2, GSTA4, SLC9A1, MAP7D3, NUAK2, SERPINE1, KAT2A, LTBP2, TLE1, TGFB1I1, COQ3, THBS3, PPME1, TM4SF1, PEX2, GAREM1, AQP3, PODXL, DNAJC12, DNMT3B, NCEH1, OAS2, TBXA2R, IER5, MYO5B, RGS20, SRPX, MSH6, GXYLT2, BCL10, LAMA1, SEMA3B, ZNF91, PLSCR3, KNDC1, HEXIM2, ZBTB20, MMRN2, CCDC167, NPAS1, ACP3, SLC19A2, TTC9, SMAD6, GEM, FKBP5, ARL4C, ZNF875, ADIRF, PDP1, CYP26B1, PLIN3, BMP2K, GREB1, HES4, IVNS1ABP, WFIKKN1, MAPRE2, POU2F2, SLC2A6, ECM1, DHRS2, ATOH8, DUSP6, TMC6, AHNAK, ZMYND8, NET1, TMEM52, SYNE4, CHRNA5, SYK, TM4SF19, MTCL2, PMEPA1, MARVELD3, SLC16A2, FAM209B, MYEOV, UNC13D, MEAK7, PDE5A, BNC2, UBA5, COPZ2, TJP2, CEL, EBI3, HECW1, NPTXR, CTNNBIP1, IQCC, H4C9, SH3RF2, SEMA3A, DHDH, ASNS, MYB, KLF6, PLEC, CDKN1A, MOK, ABCG2, EVA1B, CYSRT1, HACD1, PLAU, ANKRD1, NEDD4L, TADA1, ELAPOR1, CORO2B, CCDC28B, SEPTIN4, H4C4, KLF2, S100A16, MAP3K7CL, TUBA4A, ITGA3, JUN, BCAR3, FBXO36, NDRG1, CAVIN3, CRMP1, MBNL3, IFITM1, CCNJL, RIMKLA, CYP24A1, KRT17, ABCC6, NT5E, LYPD5, ZNF345, PRSS23, ADAT2, ZNF438, H4C1, HLA-B, PCSK5, PLAUR, ALDH3B1, ACTN3, CCDC120, PLS1, DNTTIP1, ANKRD50, BPGM, SHROOM3, MCTP2, CCDC78, ADGRG6, ABTB1, MITF, VIM, LRP1, AGAP2, MXRA8, ADGRL2, AOX1, RGMB, ZNF878, HPCAL1, EHD1, TP53INP1, GPRC5A, ATL1, BHLHE40, SNORC, PRRT4, PDE4D, BCL2A1, ABHD16B, FBLN5, FZD2, ADAMTSL5, C4BPB, HSF2BP, SIRPD, MPP7, SYTL1, ZNF568, RRP15, AMOTL1, MSX1, TMSB4X, TLR3, S100A3, STXBP2, PATJ, TPM2, MIB2, C2CD3, GADD45G, UNC5B, CELF5, MAP1B, NT5M, VAMP1, LYPLAL1, NNMT, HR, ITPR3, SLC7A2, ARHGAP19, PAQR5, EEIG1, SOX4, KDM5A, PROSER2, GSK3B, SLC20A1, NRP1, H2AC14, LCP1, CSF3, MEIS3, CEMIP2, ROBO3, CELSR3, SCNN1D, TLR6, ABTB3, NRG4, COL4A2, MAML3, DNAI3, STON2, EVC, H2BC14, ZNF711, CCDC71L, ID3, PPP1R18, XK, ZNF283, ZNF583, GPR39, COL6A1, SP140L, SEMA3D, PIK3IP1, ETNK2, SLC71A1, RAPH1, RGS16, ZNF607, CARD10, CRABP2, PARP10, GSN, ACP7, ZNF790, DGKI, TRIM22, ZNF397, PSG9, TBX1, UPP1, ZSWIM3, STOX2, MAPK8IP1, SECTM1, FILIP1L, HMGN5, IFIT1, PLEKHA4, SIRPG, TRIM16, MSRA, SPOCD1, SLC26A1, OPRL1, PTPRH, PSCA, FHDC1, SLC1A3, ZNF850, LIMCH1, NLRP10, FEZ2, CA9, SPATC1, SMAD7, SLC38A2, ACTA2, CCDC62, GLS2, CXCL3, CADM1, CAMK2N1, EGR3, CAV1, SLC9A2, PHETA2, CLEC11A, TUBA8, MYD88, TENM3, SATB1, PSG6, CALB2, SUSD2, NRP2, PNPLA6, SLC25A45, CLDN4, ITGB2, ZNF100, RASSF5, TMEM158, GLRX, KRCC1, SLC45A1, ZNF425, RASGRP2, MAPK8IP2, SH3TC2, STS, FHL2, XDH, SH2B3, RAPGEF5, AKR1C1, AP5Z1, CD44, FLG, CARD6, TMC5, ZNF260, EAF2, TUBA1A, ENDOD1, GCA, ARHGAP23, SH2D5, TSPAN1, ZNF461, ZNF71, MAP3K1, LRRCC1, ZEB1, IGFBP6, ATG16L2, ANTXR2, ILDR2, ZNF471, HOXC13, RANBP17, EXPH5, IFT122, PRSS22, FBXO21, VEPH1, SGK1, FOXF1, CDCP1, CDC42EP3, ESCO2, STAP2, SSBP2, CREB5, MESP1, MOB3B, RGL1, TTLL7, FKBP14, DHRS3, IFI6, KCTD12, AP1M2, CAPN3, F8, GEMIN8, IDUA, G0S2, ZNF540, PLAT, LY6K, KRT81, HMSD, BZW1, MAST4, PAX8, PLXNB3, MB21D2, GDPD3, ZNF672, PLA2G3, BDNF, MAP3K8, ADAMTS9, GASK1B, STK32C, SPRY4, KLF4, IFI44, DNAAF19, SCARF1, TRIM38, SPRY1, ZNF529, KANK3, NREP, ODAD3, PEAR1, MYL5, GSTM1, DTX4, GGT1, MMP24, EFNB2, BTNL9, ERRFI1, PDE7B, HKDC1, PRODH, MMAA, LGALS3BP, LAMB3, UAP1, BICDL2, NOTUM, DPYD, PARD6B, MAML2, CTH, PHLDB2, FAM131B, ZNF569, PON3, PEX11G, TBC1D2, MEGF6, ANK1, LDHD, SERPINB8, SLC23A3, ZNF527, PLCD3, JAG1, MYRF, TFPI, PRSS3, OGFRL1, ST3GAL5, ETS1, DKK3, NTNG2, EHHADH, CRISPLD2, SPRY2, TPGS1, TNFRSF21, ERCC6, TNS4, PRSS12, EMP1, CD274, RNF182, EIF5AL1, MT2A, RAB17, ZFP36L2, PNPLA7, IL17RB, SUGCT, P2RY2, PRDM1, NMU, MYOF, NAV3, UQCC2, CA12, RHOBTB3, PLK2, PKP2, CDKL1, MACROH2A2, SAMD9L, LMCD1, TRIML2, PTCHD4, MGAT5B, GPNMB, PARP3, IRAK1, FERMT3, SH2D4A, ADAMTS16, ROBO1, PICK1, SP5, TFAP2A, PLXNA2, CLIC3, ARHGEF37, ASAP2, SLC46A3, NINJ2, TRAF1, IRS1, RADX, LIF, NRG1, ESPNL, PINK1, LCN15, TLE6, SMPDL3B, CDC42BPG, MEST, AKAP12, GNAL, BMP4, CITED2, ADAMTSL1, RGS4, ZFP14, STXBP6, GRK5, C1R, GRB7, TRIM72, EVA1A, MSLN, RAC2, ATP8A1, MND1, ZNF45, RND2, TAOK3, LAMC2, LOXL1, CCDC80, AHNAK2, ICAM2, H1-6, MACF1, C2orf15, BTNL8, CCRL2, TRIM34, ARG2, CCDC102A, TMEM191B, IL13RA2, ZFP30, SNX19, PCLO, PRDM8, OASL, SRP72, NDRG4, SYT1, GRAMD2B, RGS9BP, IRF9, ZNF474, TAGLN, GSTM3, ZNF217, SLC22A4, TST, KCNN4, SRGAP1, DCLK1, CPVL, TENT5B, SPTBN4, RHOBTB1, DYSF, HSPA1L, ZNF566, CASP10, GBA1, SH2D3A, LGI2, ELL2, PLK3, PLCXD2, UTS2, FRMD6, FGF9, VDR, MARCHF3, RAB20, VWA1, SLC2A3, PCDHB11, S100A11, EHD2, SH2D2A, HERC4, FAM241A, KLF15, ANGPTL4, CDKN2B, PRAG1, LYPD1, DDR2, DCDC2, ATP2B4, COL1A1, PRTFDC1, FAM171B, NXN, GADD45A, MICAL2, CTSL, CDH15, TNFRSF14, GDPD1, ALCAM, EPHB6, MYO1D, MARCKS, HDAC9, SYT7, ZNF699, ARHGAP29, MYBL1, SERPINB9, WNT11, HYAL3, HRNR, NLRP1, LY96, STX1A, C19orf33, MPZL3, CYTH3, EMP3, TEKTIP1, RINL, SLF1, AMN1, EMILIN3, C12orf60, HOGA1, RGS3, CD68, IFIT2, UBA7, MGLL, NOXO1, TOM1L2, SETBP1, LGALS1, FOXL1, DISP2, CPA4, IL7, THSD1, LMNA, RBMS1, KIAA0040, PPM1N, ZDHHC14, SLC7A11, CDKN2A, AXIN2, LAMB2, TP53I3, SLC16A10, KISS1, JPH1, ZFP28, CAMK1D, RAP2B, HMOX1, KLF5, HTRA1, ZNF467, S100A13, SAMD9, SLC27A2, FOXD1, HBE1, CD9, ZNF571, PLAC1, FOSB, PTK6, F3, CALD1, ACOX2, S100A6, KIAA1755, CORO1C, TERT, KRT7, KIF26B, ZMIZ2, PPP1R3F, ADSS1, EPG5, FAM167A, SMURF2, PXN, LPIN3, TUBAL3, CNN1, ZFP82, FLYWCH1, SEMA3C, CCN2, H2AC8, IL20RA, MAGEB17, PLAC8, ARAP2, SH3PXD2A, DNAJA4, INPP5D, KRT18, LYST, PLA2G4C, FAM90A1, ZNF620, COX17, BATF2, ZNF573
Column: 13148_2020_863_MOESM3_ESM.xlsx-Table_S4-Table_S4_Genes_differentially_expressed_more_than_1_5_log2_fold_in_RKO_cells_following_restoration_of_KMT2C_expression
Caption: Monomethylation of H**3**  Additional file 3: Table S4. Genes differentially expressed more than 1.5 log2 fold in RKO cells following restoration of KMT2C expression. Table S5. Genes differentially expressed more than 1.5 log2 fold in HCT116 cells following restoration of KMT2C expression. Table S6. Overlap analysis with the MSigDB Hallmarks gene set for genes differentially regulated >1.5 log2 fold by restoration of KMT2C expression in RKO and HCT116 cells. Table S7. Overlap analysis with the MSigDB Hallmarks gene set for genes upregulated >1.5 log2 fold by restoration of KMT2C expression in RKO and HCT116 cells

Genes (330): DISC1, TENM3, REEP2, MTMR1, ARL4C, SPTBN4, MCAM, MYL2, PARD6A, DENND2A, ITGB8, PRIMA1, SHD, UNC13D, YJEFN3, OSGIN1, TSPAN1, NCALD, CA2, NUGGC, SAMD9, F3, DCAF5, RPS4Y1, KRT7, TERT, SAMD3, FUT8, TACSTD2, ARAF, COL13A1, MON1B, POT1, ZMYND15, TUBB3, CD74, DEPTOR, INSIG1, DDX19B, PIK3IP1, FRMD4B, APOBEC3B, HEG1, MSMO1, MBNL3, TMEM231, MMP14, ZNF711, TNFSF18, ID2, FGF8, ZNF222, ST3GAL2, MALT1, VGF, SPNS3, SYTL2, CSTA, GASK1B, PRF1, SUN3, PRMT7, SLC2A3, EVA1A, ARHGDIB, CDC42BPA, PLEKHA2, LURAP1L, LRG1, HPD, HLA-DRA, GATA2, ST8SIA6, NOB1, CLCNKB, BAMBI, BCAM, TMEM139, PKIB, LGR4, PEG10, PRICKLE1, CCDC146, CYP4F12, APOBEC3H, FGF9, EBF4, KCND3, RHBDL1, PDLIM3, CEMIP, LHFPL6, CD33, SLC6A20, KIAA1549L, PLPP3, ZNF608, CPA4, FAM24B, SCD, SLC7A11, TRABD2A, ARRDC4, MSX2, PLEKHG4, ANXA10, ADAMTS16, EBI3, GCNT3, LIMCH1, SLC38A2, WFIKKN1, CTAGE8, NWD1, HIVEP3, KLHDC9, FSD1, LIN7A, DPP4, NOTUM, GEM, TMED7-TICAM2, HBA2, SGPP2, ZNF280C, SHF, PBX1, USP28, HKDC1, ADGRD1, IFI27, SUSD4, SUSD2, RRAD, HOXD8, HSD11B2, NR2F1, FLOT1, KRT80, SULT1A1, GRIK4, SCG2, H4C8, SPATC1L, ALDH3A1, CA9, SLC1A3, ZNF821, TEX19, TNFRSF19, FHOD1, LAMA4, TRHDE, ETV7, ZNF613, TMEM45A, ZBED2, KRT20, S100A4, AOPEP, TCF21, SYT5, TERF2, GPR20, CXXC1, ANO10, TCF25, RND3, TSPAN7, TMEM200A, RGS16, LCN2, ISG20, AMOT, TCN1, SERPINA1, UPK3B, HDAC9, PCOLCE2, PTAFR, CCDC102B, STARD4, MYRIP, IRX3, ZNF30, CENPQ, OAS1, MLKL, DRAXIN, ANXA1, GNRH2, TNFSF4, NRP1, TNFAIP2, ITGBL1, RGS2, ASIC4, MB21D2, TNNC1, RBAK-RBAKDN, RGS9, KRT23, MAML2, INSYN1, COL17A1, CCDC9B, EHF, GPT2, HMGCS1, GAL3ST1, LTN1, HNF4A, GALNT17, KRT81, C1orf226, MB, SH3BGRL2, ICAM1, IRS1, CACNB4, SEMA3A, CABP1, SATB1, NOG, LCP1, IRX5, THBS1, CYP27B1, NPAS1, SLC23A3, MDGA1, CRYBA1, LETM2, NKAIN1, TIMP3, RFTN1, KLHL35, CALB2, RFESD, GJB4, SYK, LARGE1, LTBP2, TNS3, HLA-DMB, VSNL1, SELPLG, LRRC27, TESC, LEMD1, PRSS23, KRT13, IL11, DNER, BEX4, B3GNT9, ACVRL1, COL12A1, TM4SF18, VCAN, HNF1B, PLCL2, H3C3, CCN2, DOK4, RINL, LYL1, ENKD1, CA11, CD58, RAB27B, MAGEB1, HGH1, ASGR1, FAM221A, ISM1, PWWP3B, GLIS3, SMAD7, TMEM154, NTRK1, KRT86, IL32, ARHGAP42, CYB5B, B3GALT5, SYCE3, GGT1, LGALS9, SERPINI1, MICOS10-NBL1, KRTAP2-3, CDC42EP5, MNS1, CITED4, DOK3, SLC9A5, NRP2, LYRM1, ZCCHC12, FGFBP1, NFAT5, BEAN1, INPP4B, INAVA, EFHD2, TWIST1, INHBB, NKD1, TCEA3, MAP1B, DPEP1, ANK1, RASD2, DRD1, PDGFB, TINAGL1, CAVIN2, CMPK2, MAP4K1, ST6GALNAC3, PALM3, UBA7, VEPH1, DKKL1, BMP4, CASP4, GPR162, H2BC14, SMURF2
Column: 13148_2020_863_MOESM3_ESM.xlsx-Table_S5-Table_S5_Genes_differentially_expressed_more_than_1_5_log2_fold_in_HCT116_cells_following_restoration_of_KMT2C_expression

Paper: PMC7257146
